Paper: PMC7229191
Gene lists read by software from the paper's tables and supplementary files (Rummagene). Names were converted to human gene symbols, whatever the organism studied; row order is not kept.

Column: 41598_2020_64483_MOESM1_ESM.docx-2-Gene_Name; 41598_2020_64483_MOESM1_ESM.docx-3-Gene_Name
Caption: identified library proteins belonged to the immune system, metabolism, and signaling pathways (Supplementary Figure **S1**)  Supplementary information
Genes (12): LTF, ALDOA, S100A9, CTSD, MMP9, ENO1, C3, PRTN3, SNAP23, LGALS3BP, HSPA8, S100A8

Column: 41598_2020_Article_64483.nxml--Gene_Name
Caption: betweenness centrality. We identified 35 proteins whose degree centrality was at least 2 (Table **4**)  Degree and betweenness centrality values of the central regulatorsHSPA8S100A9CALRS100A8KRT1ENO1MMP9P4HBKNG1KRT2ALDOACTSDIVLKRT9DCDPSAPENO2LGALS3BPKRT17LGALS1C3LTFSLPISNAP23CD14GSTO1CTSLCOTL1MDH1ECM1PYCARDCPLCP1ALADPRTN3
Genes (35): PRTN3, CD14, LTF, KRT1, KRT17, DCD, LGALS1, ALAD, PYCARD, SNAP23, ENO1, LGALS3BP, GSTO1, KNG1, ALDOA, CTSL, ENO2, LCP1, KRT2, P4HB, MDH1, S100A8, MMP9, CP, HSPA8, KRT9, SLPI, ECM1, C3, PSAP, COTL1, S100A9, CALR, CTSD, IVL
